Gene lists read by software from the paper's tables and supplementary files (Rummagene). Names were converted to human gene symbols, whatever the organism studied; row order is not kept.

Genes (2405): BCO2, DDI2, RFLNB, HDDC2, OR9Q1, SRBD1, CCL27, NT5M, SFMBT2, AOX1, VCAN, KLHL31, PDE3A, TRIM24, RAP1GDS1, SGSM1, TGFBR1, CLIC5, MTDH, CCL4L1, LBR, NATD1, CLINT1, TOX, PLGLB2, SOS1, MYCBP2, ARHGEF28, CHURC1, OR5K4, AP1S3, GLUL, CPA6, PDE4D, BCAS3, ACVR2A, DHRS12, DNAJC3, PLA2R1, EMB, TCP10L, RAB39A, CNOT4, CYP27A1, RNF130, KDM6A, SYT5, COL19A1, PLCG2, TMC1, TG, PDZD8, NACA2, PLEKHG7, KIF5B, MAN2A1, LIPC, SLC39A11, GPBAR1, UPP2, RIMBP3, GRK5, C19orf12, OGFOD1, SMIM13, ANKFN1, ATP6AP2, TIAM1, SSTR1, CRIPTO3, TBCEL, FKBP15, AQP9, FOXP1, RDH8, MAPK8, PDCD6IP, ESR1, PDGFRA, CASP6, FGGY, TNKS, PTBP2, PKP4, CCL17, PIGL, BCAT1, TOX4, PARP14, CD200R1L, IL21R, SFRP2, PPARG, HABP4, ARHGAP20, POC1A, DCUN1D5, TSEN2, NHS, NTN1, POTEB2, SMAD7, OMA1, TNFRSF8, GGTLC1, FAM110B, ANKFY1, PSAT1, EIF3M, MROH1, MYO3B, CSN1S1, IFT43, SYT2, LEPROT, SGSM2, SRPK2, TACSTD2, PMFBP1, IVNS1ABP, DIPK2A, CRKL, PGAP1, SETMAR, RHBDL3, SLC25A13, GSG1, APAF1, C1QL3, FBXO33, VSIG4, ACTR3, WAC, XKR9, SMIM15, SLC20A2, ATAD2, SLTM, PICALM, OTOL1, FBXW8, ARF3, YPEL2, GPR141, ZCCHC7, LRRC40, SERPINI1, DLX2, ALK, PODXL, CCDC146, MCHR1, ANKRD28, ECHDC1, GRK7, TEX47, ATP1B4, PPARGC1B, STX10, CRYGB, AEBP2, MSMO1, KIAA0319L, HTR2A, RTN1, SPAG9, SETBP1, SIPA1L2, USP11, NACC1, COL6A3, MTF2, REEP3, FLRT2, TMEM106B, ATF7IP, HECW1, JARID2, PPP1R13L, TRIQK, SMIM24, MTM1, SH2D4A, FAM222B, CEP135, RHEB, TEX2, NRP2, GATB, POP4, MED7, ALDH3A2, MGST3, TRIM54, TBC1D1, MED13L, CSNK2A1, SLC17A6, CCDC102B, TXNDC8, ANXA7, CLOCK, TUT7, CCNK, AFAP1L1, ZFP64, MBD4, SMN1, ABCC4, PHTF1, EFHD2, NEK2, UST, ATP8A1, STPG1, PSMD11, DDR1, PROK1, RPL29, SPRY2, PRKCQ, MTHFD1L, PIK3C2A, MED13, TRPC4AP, PTPN18, TMEM37, KLF10, MMP19, STOX2, SMURF2, NIBAN3, SRGAP1, LRRC18, SPIN1, KLF6, PROSER2, LIN54, ZNF169, THNSL2, ABHD12, OXR1, BRAF, SLC17A3, LOXL4, ZNF407, FAM117A, ZC3H12C, AATF, ACSF3, MAP3K7, TNRC6B, ZNF157, COL17A1, PHACTR1, RBM26, KRCC1, TMEM39B, TPK1, CHRM3, CLCNKB, NCOA3, SIMC1, BPNT2, KIF4B, ATAT1, TMT1B, CCDC88A, SHD, LRRC43, CCDC89, PSKH2, CD1C, HMGN5, DIPK1C, NF1, SQSTM1, NOCT, SLC38A4, OSBPL10, TGFBR2, TM9SF3, BRCC3, JPH3, ALG5, PDLIM1, MYL12B, FAM174A, KNL1, IPO13, COMMD7, ILDR1, IL15, INTU, DNAH11, CRTAM, RALGPS2, PGA3, NFKB1, LIMS1, MCM4, SH2B3, RASA3, ABCA1, CORO2B, SUMO4, VPS13B, GK3, MPZL2, GPR161, ATP5F1C, KYNU, PTGER4, MCL1, DUSP2, WDTC1, TSPAN16, GPRC5B, COL4A1, TEC, TMEM50B, CERS6, CA8, MDGA1, SERPINF1, DCLK3, HFM1, ITGA3, DPY19L3, SLAIN1, DEK, RAB3GAP1, GBE1, MYBPC3, EID3, DPF2, PEBP4, CD200, SEM1, USP13, GDAP2, RNF38, DMBT1, RPF2, SRP14, TRIM33, CHCHD3, TMEM156, PEX13, SGPP1, KITLG, ZFHX4, NOX3, MTA3, MTFR2, STPG4, EBI3, CDK14, ILRUN, CYP2R1, ABCB11, IPO7, PAPOLA, BIRC6, PRKAR2A, NIM1K, CKB, TMX3, FLI1, NEDD9, TMEM165, RFX3, CASP12, GOLPH3, ABCA10, ZFP92, CRISPLD2, LIN9, BMPR1A, PALLD, SLC46A3, DNAAF2, PAPSS1, ACADS, NKPD1, FOXD4L5, TMEM131, CXCL1, ETV5, PUM2, FRRS1, DNMT3A, DNAJC24, EXOSC7, SNX16, PUM1, DPH3, PCCA, STXBP5, KCTD15, SCML4, SP3, C1orf21, CFH, POP1, KDM4C, DCAF4L1, HGF, EID1, SLC12A6, TTC39C, LRRN3, ELOVL3, RBX1, EIF3H, WDFY2, CCDC200, SENP8, GABBR2, DTNBP1, ATG7, LRFN5, MTPN, KDR, PGCKA1, GLIPR2, SCAF8, COPG2, PDK2, PRMT8, IBSP, GORASP2, KLHL9, GALP, LATS2, BCAS1, DENND1B, SCAMP1, PPM1B, NAPG, LAMA3, RAP2A, IFNLR1, KBTBD8, HMGCR, SLC6A2, WNT11, FAM163A, TNIK, WASL, NOS1AP, GPBP1, RUNX3, PDGFC, PDE7A, CDK6, RBM20, NRG1, DMD, TOB1, SIPA1L3, MYLK3, DRC9, PHEX, BEGAIN, DZANK1, LYSMD2, FNDC3B, TNIP2, CYFIP1, EOGT, FAM241A, KIF13B, EXO1, SCFD2, NRXN1, TSHZ3, KCNK9, ARL2BP, XKR6, TM9SF2, SNTB1, CFAP126, SLC12A7, ELP4, RIOK1, PPP1R16B, DTNB, EDAR, ART3, ITGB8, NID2, XIRP1, LVRN, ANGPTL3, DCDC1, PKHD1L1, BICC1, IFIT1, STUM, EDN2, PPP1R15B, ADGRG4, PMPCB, RBM4, HAO1, CDS2, FAP, NSD3, LBP, AGBL2, PDZRN4, FBXO32, HAPSTR1, CNNM1, PYGO1, PPP1CC, G2E3, ZZZ3, CNST, CERS3, ANGPTL2, NPVF, LNPEP, TCEAL1, ADIPOR2, ACTL7B, PTBP3, YWHAQ, NPY, IL1RAP, ATP13A2, MB21D2, SLC18A1, PRPS1, CRIM1, SLCO3A1, EPS8L3, DIAPH2, GOLGA8K, SFMBT1, ARHGEF7, HS3ST3A1, UGP2, PRKRIP1, ROCK1, DHTKD1, ENOPH1, TRIM41, TCN1, HPSE, RIF1, MAP1LC3C, NFE2L1, JOSD2, JAKMIP2, LRTM2, TXNRD3, DLX1, SALL4, TBC1D14, ZHX1, TANK, TMEM232, AFG1L, OLFML3, PBX4, ANKRD50, SORL1, PPP2R5C, SPTLC1, CSNK1A1, MTMR3, ZMYND11, RUNX1, PPM1E, UBE2E2, NAGK, TTC33, FOXJ2, DUSP6, MINDY2, ACVR1, CPQ, IQCB1, NDFIP1, TBC1D8, ACAT1, AGXT2, CCNG1, SOD2, GPR155, SORD, PLEKHA8, CD5, BOC, RGS10, CCDC63, SHISA2, INO80, NR1I2, TLE4, MRPS10, HIP1, RS1, C5orf58, NCOR2, CALCRL, STK31, MLKL, CSDE1, SLC25A20, PRKCB, CEP120, PTTG1IP, CADPS, PALM2AKAP2, ING1, DYNC1H1, KLC2, TSC22D1, TBC1D2, SH2B2, POMGNT2, RAD54L, CPB1, ARHGEF37, CDHR2, RBFOX1, NLRP12, CD53, RAB35, DRC11, FRG2B, PDC, MNMIP1, EPM2A, IFI6, DPYSL3, FEZ1, DBF4, PTPN12, CAPZA2, GUCA2B, CTSC, RAB9B, PAK2, UBE2QL1, ZNF654, ZNF621, RHD, DTL, PTPRD, CDK17, CLDN19, PSMF1, NAMPT, VIPR2, TMEM40, MGARP, MAP3K9, RIPK2, NFATC3, ZBED3, CDC42EP4, YAF2, ADA2, GAREM1, INCENP, ERCC4, ALG6, ZC3H13, FADD, SOCS5, TASOR2, ATAD1, PGBD5, CHST15, OSBPL6, PSPC1, PDE1A, PSD3, CCNE1, KCNRG, CFAP161, PIAS1, TRAM2, ETV4, TMEM182, SMARCC1, RSBN1L, PRSS3, PRKCA, MFSD8, KIAA0408, ATP1A1, SGMS1, PLET1, VWF, PIK3CG, LTBP1, LDLRAP1, CCNYL1, ZEB1, AQP11, HNRNPA1L2, VEGFC, TUBA1B, PTGDR, PREP, CAPN13, ST6GALNAC3, AKR1B15, FOXC1, FIP1L1, SPACA9, SP1, SLC13A3, RASAL2, TMEM17, ZNF217, ALAS1, TET3, KIAA1210, PPP1R12A, INPP5A, TPRKB, NCAM2, ADAM10, RBMS1, APOB, ZSWIM6, DIABLO, DOCK10, MMADHC, TACC2, TAB2, THAP10, KAT5, SMKR1, F13A1, PSME4, CCDC141, ABL2, TMTC3, REL, ARID5B, G6PC2, STIM2, DARS1, RAP2B, SDCBP, C20orf203, S100Z, TBX19, SLC52A1, USP6NL, GPR25, CDK13, PHF14, SLC2A3, PIK3R4, DNAJC12, FNIP1, HEBP2, TIMM29, TXLNB, SPRED1, ELN, TTF2, STRN, PGC, FRAS1, RHOXF1, ZNF846, CLEC2B, HECA, OAZ2, NGLY1, HEG1, MSX2, DMP1, GRIK4, STAG2, ACOD1, ABCD3, MGME1, H6PD, SACK1A, RNF217, ADAM9, CFAP99, ALG10B, ATP8B1, SYK, NCOA1, OR7A17, CPT1C, MGAT5, ATP5MC3, SESN1, TMEM243, CTSO, SPANXN3, ST3GAL5, GOT2, TNFRSF10D, RNF113A, METTL21A, TBC1D16, MPEG1, ACSM1, NT5DC3, DYRK2, KAT6B, FRYL, GGTA1, UBAP2, DYRK1A, BTG1, TEX9, GRIPAP1, PLPP6, FN1, ESRRG, RNF2, TESK2, ZBTB47, FOXO1, FOXD4L4, TSC22D2, MDM2, TOP3B, PODNL1, PI4KA, DUSP26, CDK15, RP1, SUPT16H, SLC5A9, PPM1D, EFNA5, EMILIN3, PNISR, OIP5, RPA4, MTMR9, ITIH5, SSBP3, DGKG, LYL1, ST3GAL1, ARL15, IFT57, RBL2, PGRMC2, DBI, HINT1, ARHGAP24, CAMSAP1, SLC15A5, TLK1, FARP2, PKDCC, FURIN, ROCK2, TIPARP, TMEFF2, SLC9C1, PPIB, GMDS, ABCE1, GLCCI1, SGK1, SPATS2L, GLCE, NBPF11, AKAP14, PIK3CB, MYRIP, TCF12, DAZL, CCL28, COX7B2, DYTN, ATP2A2, FYN, KCNJ2, TYROBP, TDRD3, OR1K1, DAXX, DLGAP2, ITGA6, UBE3A, TNS1, CR1, CDC23, CLMP, HTR7, CEP55, FSCB, CPD, WIPF1, CD44, PLAGL1, UNC13C, KCNQ3, SAMD4A, FKBP9, ALG10, RWDD3, ACMSD, SS18L1, LRGUK, IL4R, PCOLCE2, SGCE, CAV2, BLOC1S4, ARHGAP12, KCNB1, RERE, ECRG4, GPX1, WWC3, EFEMP1, KCTD12, CERT1, CTNNA1, CLEC2D, ALPK1, PCNX1, KCNC3, THEM4, CIDEA, CAVIN3, GJA1, DGLUCY, LGI2, M6PR, PCSK5, CDH2, LCORL, FRS2, CNIH1, LPIN3, TULP4, CUEDC1, HTR1D, FGF2, SLC19A2, EGLN2, TRPA1, THOC1, ABCA8, SLC38A1, HBP1, BAP1, ACTL8, ANP32D, VGLL4, RPS27L, RGS17, SCRN2, SLC11A2, MAP4, TNFRSF19, AREG, VNN1, SCAND1, LONRF3, NAV3, TATDN1, LRBA, KIAA0040, E2F6, RIC1, WDFY3, C7orf33, CTIF, XRCC2, PLP1, ANKRD10, WNT8A, C9orf152, TBPL1, SNX29, FABP5, FOXO3, MBIP, SLC1A2, ASB12, PDE1B, DDX24, C1GALT1, COL6A5, SLC47A1, GLDN, BAIAP2L2, TMEM268, BDNF, NCK1, ALCAM, CDK1, ZNF44, TRPS1, RECK, ZNF804A, BACH2, FHIP2A, ARHGAP35, DKK2, UBL3, USP47, EFCAB5, ETS1, DDX54, RAB6A, DHRS7B, USP24, SLC5A3, SH3PXD2A, RAI14, TOP1, GLS, VAV3, AMMECR1L, PTP4A2, PWWP2A, ZNF562, CCR3, RASGEF1B, MYH15, EPAS1, CALML4, HSF2, CCL23, NDUFAF2, DCD, CHD7, CUL5, ADAM28, ATP2B1, PDK4, OR8G1, ERICH1, KPNA5, SPATA31C2, ADAMTS14, PRICKLE1, NAPB, SEMA3A, SEC14L5, MCTP1, CCT6B, ZFYVE28, HIVEP1, PRPF40B, RELCH, GXYLT1, PLS3, PBX3, CTH, SOD3, DCAF8L1, CTNNB1, ARHGAP15, ABCG2, STAU1, DAP3, CHRM2, MMP20, RUNX2, CAP2, GATAD2B, NENF, PARP16, MPLKIP, COLQ, MAP2K4, TRIM71, NR1I3, LRRK2, TMX1, TMEM86A, SACK1C, MBP, SDHB, NANOG, ATL2, CREG2, DUSP7, EPC2, CLEC6A, GALM, CREB1, RYBP, NR5A2, OAS3, WNT3, CRHBP, PDCD2, MTHFS, TTC39B, DOCK3, PACS1, APP, TMEM170B, GLYAT, HHLA2, DHX35, SUCLA2, PRDX6, GRK3, FBP2, LRRN1, SLC7A1, PDCD1LG2, LIN52, PRRC1, HACE1, STAG1, FST, ODF2L, RAD9B, HIC2, MREG, SPOPL, EGLN3, CNOT10, ARRDC4, INHBA, ZFP36L1, KLF4, PABIR1, XDH, JAK2, VDAC3, MYL10, CDCA7L, GNPTAB, TMPRSS9, DERL1, TAFA2, PPP4R2, LCLAT1, MRTFB, ADAM17, TOMM6, DTNA, COXFA4, TNRC6C, DCUN1D1, ASPH, C16orf78, ATG16L2, SPTSSA, MRPL42, SIL1, KIF1B, BHLHE41, RDX, PLCB1, KLHDC10, PPP6R3, RGS2, ST3GAL6, INTS9, JMY, CHMP4B, ZBTB34, MAP2, ACKR2, MELK, SLC2A14, ST8SIA6, HADH, TMEM39A, POLR2M, FOXO6, ARSD, TMTC1, CALCOCO1, SIAH1, C7orf25, PLPPR4, ATXN1, ZNF121, CLN8, HERC6, TCF7L2, CT47B1, NRIP1, TM4SF4, SELENOP, SPNS3, KAZALD1, SLC12A8, SLC7A14, ZNF496, MEX3C, RNF125, CCDC148, RBM38, OAS2, LPCAT3, STX8, CCNG2, LYZL4, SYCP1, GTF3C6, TRPM1, MSMB, AIFM2, PROKR1, CST9, SREK1, ATXN7L1, CIDEC, SND1, GNB1L, SH2D1A, MAF, PYM1, MEF2A, CYP39A1, QPCT, FAM133B, INIP, PORCN, ARMC3, SLCO5A1, INSM1, RRP1B, CPA3, RAB3GAP2, ELAPOR1, FAM170B, ADGRL2, ARSI, FAIM2, SELENOH, IFIT2, LDAH, TXN, TMEM135, RAB1A, MRPL3, PURB, CEP78, TCF7L1, RBPJ, AKAP13, FAM156A, SLC16A14, SDHD, CLASP1, TRIM35, FGF7, CACNB4, LHFPL3, CLK4, NSUN4, CNOT12, AK4, RAP1GAP, ST8SIA4, RCN1, ARID2, TIMD4, NEK10, ALPK3, ATL1, PPP4R3B, CCDC185, COX6C, MSC, MYOC, MGST2, LRP12, TSNARE1, TRPV5, SMARCA2, PLPP7, BANK1, HPGD, AMN, GNAQ, CEP85L, ZNF281, ZNF574, KIF26B, PRAG1, NTM, STK35, MUTYH, FERMT2, RSPO4, PLCL1, CCDC91, DHRS4, MAST2, UCHL5, EXOC6B, PLEKHS1, NCS1, TYMS, KIT, CLDN23, SNRNP48, IL17F, EBF1, CNTN1, CYCS, MED18, VRK2, PAK1, VAPB, GSK3B, RBBP6, KLHL2, DOP1A, ELF5, CYRIB, DDX10, TMEM222, MAP2K1, ZNF689, ACTR3C, SPATA33, RBSN, CFDP1, SSPN, PIK3CA, GEMIN8, TFCP2L1, CDKL4, COL9A2, GBP7, ZSCAN30, GPD2, TRIM9, DENND2A, MRPS24, TRHR, DPF3, LDB2, OLIG1, AGMO, FOXK2, CENPU, SLC45A4, PRMT1, PCNX4, NR3C1, ADAMTS5, AP1G1, REV1, MAP4K3, NCAM1, METAP1D, ATRAID, CAB39L, MCU, DAPK1, GSPT1, LYRM1, PPP4R1, RNLS, CHAC1, ZMYND8, LUC7L2, ZNRF3, RHOBTB1, ENPP2, SLC41A2, ACOT12, CAPRIN2, LEMD3, ARPIN, SWI5, MTR, ACSBG2, STK24, MGAT4A, UBLCP1, SATB1, CH25H, P3H2, SKOR1, CIT, C16orf82, MTERF1, MSRB3, CABP5, CATSPERB, GALNT7, PRR16, DNAAF9, TFG, SPMAP2L, GMFB, BICD1, SP100, RABGAP1L, ME3, PHGDH, PRDM7, R3HDM2, ERP29, C4orf51, CDH18, ZNF557, MTUS2, TTN, CRLF3, SIRT1, NSUN5, SPECC1, SMAD2, RHOU, UBE2B, TAF1B, ABL1, SPRY1, PRDM11, KIAA1549, KLHL24, PKP2, PTPA, MLLT1, EFR3A, RAD51B, NCOA6, CREBRF, TAF4, CD164, NUDCD3, UHRF2, FBN1, SLC6A9, ZNF487, ABLIM1, DGKH, DEMA1, CBFA2T2, CARMIL3, PPP2R5A, ZNRF1, RASL11A, KIF16B, ALG13, PTEN, RAB40AL, BIRC2, FNDC3A, TRIM38, COX8C, VANGL2, SPINK2, AGR3, EXT2, CD84, FBXO10, SNX30, RBCK1, DAPK2, RPE65, ZFP1, EIF4G3, ZNF510, EEF1E1, FARSB, NIPBL, DMAC2L, MARCHF1, IRS2, HNF1B, GPR156, WDHD1, BTBD3, TBL1X, ZNF644, EIF2S2, MAP3K1, RAB28, ST3GAL4, ATP9A, RCAN1, ZNF322, SEMA6D, SAMD9L, ITGA1, HERC3, ATP6V1G3, AQP4, ATP5F1B, NEURL1B, TMED5, TAF5L, MOB2, CD99L2, ZMYM2, TRIB1, MAP7, EMP2, DCSTAMP, PMAIP1, TBC1D15, ENTREP1, UXS1, FILIP1L, MERTK, APOL1, KLHL34, ZNF521, SRF, PYGB, MYOF, COMMD1, FBXO38, INPP4B, HIVEP3, NCKAP5L, PARN, SERINC1, CRCP, CYP3A5, DDX25, MOSMO, SPMIP10, GPR6, ISYNA1, CEP44, BRK1, CLEC2L, ERI2, CNIH3, EDN1, PLEK, GPR82, RGS18, ACAA2, CCNH, SLAMF6, TBL1XR1, ZNF397, DHRS7C, IPMK, MALSU1, CREM, NRXN3, QSOX2, KCNN1, HARBI1, CFAP298, SLC34A2, ANKRD29, KPNA2, ZNF618, AKIRIN2, LIG4, CD28, ZNF467, TBC1D9, HYI, TOPAZ1, CSGALNACT1, ACSL4, TP53BP2, HERC1, MC4R, ZBTB46, APOL5, SETD2, SLC9A8, DPH5, FSBP, PRDM2, EVI5, NEO1, CSF1R, UBXN7, TNFSF8, TNFRSF21, EFR3B, SH3GL2, PCMTD1, VPS29, SLC23A2, PRLR, PLEKHG1, NRBF2, P2RX4, PGM3, CEP68, NLRP1, SCN8A, CMAS, FAM170A, GOLGA8B, PARP8, FGF18, KCNK12, MVB12B, TRIM14, ARHGEF3, PPP2R3A, SLC35E2B, CEP152, GPC3, TRPV1, FLT3, MX2, SETDB1, PPME1, FH, C16orf54, PLEKHO1, SLC28A3, IL2RB, TRAPPC11, ATP2C1, MRPL16, SCAF4, SPATA31D1, NINJ2, KCNH7, GPR26, PIP5K1B, LPL, PTPN20, HOATZ, KLF5, FASLG, KLF9, ACP3, JADE3, FAM25G, IFT81, EXD2, SYBU, PPP1R2C, MANF, TBX18, SLC2A1, HACD1, ADGRL4, BLTP1, NPR3, LDLRAD3, MAD1L1, FER1L6, STEAP4, ABHD17B, IRX1, VTI1A, WDR36, B3GALNT2, PTPRC, HLA-DRB1, SCN7A, PHF2, URAD, KDM5B, PSMB11, SLC25A12, ONECUT1, DYM, NGF, LASP1NB, SLC36A4, GCC2, TMEM60, TENT5A, RGPD1, ANXA1, SLC16A7, BCL6, GNS, DDX28, ERG, PREX2, EIF4E3, HDIP1, ZNF518A, USP32, AUTS2, BMP2K, PPT1, TANC1, FCHSD2, ARID1B, CPNE8, NIT2, CELSR1, VWCE, DENND4C, CLRN3, GYPB, FZD9, FCHO2, ZBTB16, RICTOR, APBB2, ELOC, PCGF5, WDR70, HIPK1, NUCLEOLIN, PAN3, USP38, BCL11A, AFF3, CPE, RBMS2, UQCC1, KANSL1, MNAT1, ATAD5, CMA1, DNAJC1, VPS54, DUSP10, TC2N, FTO, TGIF1, ARMH4, CNOT7, SPMIP3, SSH1, KIAA1217, DCAF5, RFC1, MYH7, CALM1, EHBP1, FRMD6, PLXNC1, LEKR1, A2M, RGSL1, ARSG, ACSL3, PLEKHM3, TBATA, TAX1BP1, PPP1R13B, CPED1, RELL2, HLA-F, SPDYE6, GPR34, EPHA4, AKR1C8, ZNF684, ANKEF1, SAR1B, ZNF396, CEP128, GIMAP7, OLA1, PRKACB, SORCS1, DEFB132, TXNDC17, CCM2, MS4A6A, DDI1, TTLL5, HSDL2, OSBP2, USP7, OTUD1, PLXDC2, NOBOX, PTPRM, ACACA, LMO1, SH3BP4, SCNN1G, PTTG2, TSC22D3, ZZEF1, VPS45, WDR18, HTR1F, ADTRP, DENND6A, RRAS2, KDM7A, SH3GLB1, MYO18B, MEGF10, CCN4, ARHGAP21, TM4SF1, SH3KBP1, TRAPPC8, NAV1, PARD3, ME1, FER, AKR1C4, SUPT20H, TGM7, AKT3, KBTBD2, ATG4C, LMO2, NUCB2, RGPD2, CUL1, ZNF774, GLOD4, ANKRD2, CYP2D7, FUT8, GPR143, TMEM45A, USP25, GUCY1A1, SLCO4C1, RAPGEF6, EPS8, IER2, NYAP2, PDP1, TTC28, DNAJC28, DAD1, PURG, OSBPL8, GPC4, C3, MCM5, ETNK1, GABRG2, ELOVL6, EFHC2, UBE2N, NABP1, SNTG1, TMCC3, CEMIP, SPMIP2, OAT, BANP, ZNF326, QSER1, ARL4C, KCNAB1, ATG5, PLA2G4A, ANGPT1, CNTROB, IGSF3, EPDR1, NDST3, WDR37, HERC4, CTNND2, ATP10D, TNFSF18, ADAMTS2, RB1CC1, NUP153, MITF, SKP1, NPIPA7, ARFIP1, STK17B, HDAC4, STRA8, FAM168A, CERKL, ZNF706, ARHGAP42, ADRA2A, MMP7, GPRIN3, HSPD1, C1QTNF9B, HSPA8, OVCH1, GFI1, CAMSAP2, UROD, EEPD1, RTN3, NOMO3, PJA1, ARHGAP5, TAF1L, KAT2B, TSLIG3B, OSBPL3, CCR6, NUCKS1, CARNMT1, ZAP70, EXTL2, SNRPB2, PHC2, ZC3H15, DOCK2, FERMT1, CREB5, NEU3, LRRFIP2, KCNE1, DIPK2B, MYEOV, RALGAPA2, SUCLG2, KCNIP2, MAP3K20, THADA, KIF2A, SMIM20, INSYN2B, KCNAB2, GYS2, COBL, ABLIM3, JHY, ATXN2, MPHOSPH6, CDS1, FBXO30, EAF1, PKD1L1, GRB10, LPAR1, LRRC8D, JDP2, MN1, TCP11L2, DYNC1LI1, RAB33B, SDK2, SHLD1, GUCY2F, METAP2, CR1L, EDA2R, ORC3, TNFSF4, INPP5F, ALDH1A2, LTV1, RPP30, PTGIS, TMEM177, RAPH1, SPP1, PLPPR1, GALNTL6, ARHGAP6, CEP83, CWC27, SLC25A24, SLC24A4, ING2, RPA2, WDR89, AEBP1, CPEB2, RNF19A, GABRP, TXNL1, CAMK2D, LRRIQ1, DSTYK, CCNL1, PRKAG2, CMTM6, MMD, SULT1C4, ASXL2, TMEM33, CTSL, EVL, VTA1, SEMA3D, TRMT9B, XPO7, UBE2O, AIMP1, TMCC1, CCNA2, SLC44A1, RAC2, NAIP, TSPAN9, AFF2, CASK, ARID1A, SRGAP3, MSI2, CYP26B1, NPBWR1, SLC9A9, THBS2, FSD1L, CBLB, SLMAP, EBAG9, GPR107, LIMK1, GTF3C4, NYNRIN, GEMIN6, QSOX1, CUBN, CLK1, TSPAN32, LSM6, R3HCC1L, TSEN15, SEMA4F, SECISBP2L, TMPPE, NOG, OR4K14, WWOX, FBXO11, WDR25, NRP1, ZBED6, RAG2, UNC5C, MOAP1, DMXL1, IL7R, RPS6KA2, ZFYVE9, NEDD4L, CEP192, C5orf63, TEX261, TMEM116, MSN, IGFL1, UBAP1, CLCN3, NEK6, CYTH2, SPDYE8, HHIPL2, HPF1, KSR1, ATRN, HNRNPU, GRAP, ERP27, RGS1, MBNL2, G3BP1, FRMD3, CDYL, EPG5, OR4E2, ERP44, SLC60A2, PRELID3A, TOGARAM2, NSMAF, FBN2, QTMAN, GLRX, CCDC83, PLXNA4, TNFSF15, ACTC1, ICE1, TMEM181, TRIB2, UBE2E1, DOCK4, MAP4K4, OR13A1, TRH, ANKRD55, ODAPH, RNF13, CDCP2, VPS4A, TIMP3, SERTAD2, CD47, SPATA31A5, CFAP20DC, CMTR2, CECR2, CCN5, ANK1, NBPF12, KDELR2, NIPAL1, IQGAP2, CHRD, LPCAT2, DAAM1, CAST, ANO6, BMP2, SERP2, RREB1, ACACB, TMEM178B, FAM234B, GYG1, DACH1, DROSHA, L1TD1, BAG3, PSMB3, AICDA, GHITM, PLA2G6, MKKS, INTS4, ZFR, SUB1, SUSD1, SASH1, RPL39, DOCK8, JAZF1, ZNF76, KPNA1, RHOT1, FGL2, ILDR2, WIPI1, LPP, OR9I1, NICN1, ZFAND6, EIF2AK3, ITPR2, MAPKAP1, DYNLRB2, ARHGAP23, SLC8A1, MOB1B, SCP2, FBXO34, FBXL22, MX1, SMPX, RPS6KA3, TMEM178A, MGLL, SELENBP1, SVOPL, PDLIM5, DENND1A, SMIM14, SPPL2A, DLG5, PAFAH1B2, UTRN, SRP19, HABP2, STEEP1, SCML1, TMEM123, SC5D, NOL7, MARCO, HTRA3, MUSK, CDC6, PPARGC1A, BTBD9, ITGA8, ZSCAN20, MATCAP2, BET1, GRHPR, DHX58, MMP2, TGM2, NDRG1, GABRR1, DDX53, PRR5L, NAT10, ZNF148, HOMER1, HCAR2, OXER1, TMCC2, TARP, DPYS, GRID2, EFCAB11, PHLPP1, INKA2, ADAMTSL1, AGTPBP1, RNF24, RMDN3, KCNMA1, RAPGEF2, CATSPERE, GPRC5D, GBP5, PRR18, XRN1, TRAF3IP3, ARFGEF1, LIMS3, THOC2, EXOC6, RPA3, ANK3, ZBTB32, AUH, OPRM1, ANXA3, MTMR12, GARIN2, ZHX2, FABP4, CYP3A7, UBR4, LOXHD1, SNX14, ARSB, PDHA1, GUCA2A, SLK, IL22RA1, CD86, ARID4B, ELOVL7, DNM1L, RASEF, RNF111, DGKI, MECOM, ABAT, GIGYF2, ASAP2, ANKRD17, SLC16A6, SLC9B1, MED27, ASAP1, CCDC117, DICER1, TPD52, ADK, BIRC3, PHTF2, SCMH1, NAT8, ZNF275, ARL8B, USP35, MEF2C, IRF2BPL, CHD6, TNS3, IER3IP1, TSPYL5, FAM13A, AMHR2, NUP93, TTC7B, RAB11A, KPNA4, CD180, ZNF81, SPATA6, CARMIL1, SLC1A3, CLDN10, NAB1, EOMES, OTOA, TMEM50A, NEK7, ZBTB20, RLIM, B4GALNT2, STT3B, SLC71A2, MYO1B, C18orf21, ATP6V1H, GRAMD1C, NUDT5, ATP6V1C1, ADGRV1, KMT2E, MDFIC, ALDH1B1, HSP90AA1, AR, GATA5, QKI, VWA8, SYTL2, MRPL1, TIPE3, SLC2A13, TRAF3, PAM, CXCL12, UBE2J1, VPS35L, TTC23, ABHD2, POLD4, BBS10, KLC1, ATP2C2, SPATA21, ZNF438, SELENON, LRMDA, PTPN4, MARCHF3, CCDC149, ERBIN, GPR88, GRAPL, SCGB1A1, C12orf71, SPRED2, ADGRG6, PPP2R5E, CAVIN2, LRCH1, USP10, TMEM125, GRHL1, NOAZFP, MYSM1, AMN1, SAMHD1, PNPLA6, CLDN16, R3HDM1, NSMCE2, THUMPD2, ZNF778, FBRSL1, SEC23A, DOCK9, FMNL2, SCAF11, LAMC1, RASA1, P2RX3, RASGEF1A, AHCYL1, ATP9B, FMN1, ZNRF2, ZBTB38, SMG6, DUSP14, CEBPG, CYB5R4, PHACTR2, TMEM260, RASL10B, PLPP3, IPPK, MAP3K4, ARFGAP2, KRT23, BCR, REG3G, ABLIM2, ERLIN1, CYRIA, BMPR2, C17orf75, SLC39A8, PRXL2C, SLC43A1, TMEM119, CATSPER3, ATF6, AP3M2, SYT14, TMTC2, KCNK10, SLC35G3, FHIT, SENP7, GCNT1, CFAP20, KIAA0232, EEIG1, WLS, NFAT5, EPB41
Column: cr20161x8.xlsx-2N_MIFNg_spec_Ew-Unnamed_13

Paper: PMC4746609 (part 3 of 7)
